Gene lists read by software from the paper's tables and supplementary files (Rummagene). Names were converted to human gene symbols, whatever the organism studied; row order is not kept.

Genes (164): PAX8 NRARP NSG2 ADAMTS7 HAX1 SNX21 CABP4 CENPP GPR6 CRX FANCB NDUFS5 GK ARL10 TRIM29 DMRT3 C5 MRPL21 IRX4 WDR45 TMEM170B G6PC1 CREBRF CHMP4B CYSRT1 ERCC5 NDST2 ANKFY1 WNT16 ANGPTL5 MROH7 DSCAML1 KCTD17 HELB MRPS27 CEP76 THAP12 CCDC60 DYNC2I2 CDKAL1 AGRP NCEH1 ADAMTS14 PLGRKT HEPACAM BBS7 MED15 LHFPL4 HPGDS STAC DEXI RHPN2 TRPV6 SENP7 CNOT7 SAV1 IFIH1 OSBPL8 DUSP26 NOSIP NABP2 BARD1 FXYD2 OTOP1 PALM2AKAP2 CTNNB1 TAPBPL RREB1 TDRD3 RHPN1 SNAPC2 FAM43B EDIL3 LIN9 NEURL1 FOXP4 AARSD1 THAP1 TIMELESS TMCO5A KCNT2 IGSF11 IKZF2 ARG2 GPR39 EPOR PALLD MCUB MN1 FAM20C DGKQ OR51I2 ANXA10 GSG1L ITPK1 ZGPAT PCCA SPG21 BOLA3 ACTN1 TMCO4 STMN4 BUB3 ITGB3BP NMI ITGA9 HSPA12B MGLL SCAP S100A2 BOC KHNYN SH2D3A LPXN RYK ZNF277 MINPP1 STAT2 CSE1L MMP14 C2CD3 TMEM120A NRTN CRB1 SEC31A DAAM1 RCL1 PSMD1 DNAJA2 ABCA12 RGS13 OGFOD1 STUM TMED2 COL3A1 IL17REL TACC2 GPR139 PSMD14 MLIP DUSP6 CEP41 RAB34 ACSS3 SLC44A5 COG7 ANXA8L1 ARID3B PSMB8 C2CD4B DOCK1 SLC7A9 HSPBAP1 ACTL7A IMMT NPNT FAXC ARHGEF17 GNS MANBA MT1E CNOT9 PPP1R11 CYC1
Column: Table1.XLSX-Significant_Genes-Supplementary_Table_1_Differentially_methylated_genes_in_amygdala_tissue_of_prenatally_stressed_mature_Brahman_cows_relative_to_Control_cows
Caption: Click here for additional data file

Genes (111): EIF5A2 FLI1 GIN1 FBXO17 TMEM215 NDUFS5 ASB6 TBC1D9B PDZD11 MAT2B ACTL7A DAB2IP TCHP CNOT7 LIN9 NDST2 DNAJA1 HOXD1 NMI OAT STK36 IFT25 HAX1 CHRNB2 ZNF710 KHSRP FAM43B CEP41 CYC1 RAB4B BEAN1 GK SAV1 MRPL21 ADGRA1 EPM2AIP1 CYSRT1 TRIM68 DLX3 PPP1R14A THAP12 MTIF3 GPR6 SNIP1 TRAPPC2L H2BC26 HNRNPUL2 NALF1 KANSL1 FCN1 GAB2 TRMT9B F2R CACNA1H IMMT PTPMT1 STARD5 MDH1B SYN1 NDUFA8 NCKIPSD FASTKD2 PSEN1 GALNS HARS2 ATP8A1 NLRP8 NUDT21 CDKL3 ADCK2 ENY2 SERHL2 GK5 TIMM17A REXO1 TOMM40 BBS7 BDNF PHF20L1 MTMR7 SLC6A8 SSB ACP6 SH3PXD2A RHPN1 RSPH14 TRIM36 SLC3A1 CYP8B1 KCNJ1 NRARP RASSF3 SLC35A1 RAB3B BTBD2 SLC34A2 HARS1 PLVAP CREBRF IGHMBP2 STK32A ZFYVE26 OGFOD1 FGR CCNB1IP1 TIMP2 PSMD1 KIF4A MRTFB CELF1 NSF
Column: Table1.XLSX-Signifcant_Promoters-Supplementary_Table_3_Differentially_methylated_promoter1_regions_of_genes_in_amygdala_of_prenatally_stressed_mature_Brahman_cows_relative_to_the_Control
Caption: Click here for additional data file

Paper: PMC9389044
